Paper: PMC10216548
Source: Rummagene, which extracts columns of genes from supplementary tables. Genes are given as human symbols even where the study used another organism, and not in the table's order.

Column: brainsci-13-00816.nxml--Gene
Caption: sets (Genscript Biotechnology Co., Ltd., Nanjing, China) used in our experiment are listed in **Table 1**  Real-time PCR primers used in the experimentIRS-2PTP1BIL-1βIL-6TNF-aGAPDH
Genes (5): GAPDH IL6 IRS2 PTPN1 TNF
